Paper: PMC7196489
Source: Rummagene, which extracts columns of genes from supplementary tables. Genes are given as human symbols even where the study used another organism, and not in the table's order.

Column: MGG3-8-e1133-s003.xlsx-Annotated_genes-DRG_annotated; MGG3-8-e1133-s003.xlsx-GO_DRG_genes-Gene_Ontology_Analysis_for_Downregulated_differentially_expressed_genes
Caption: 10 related to molecular functions, and 53 related to cellular components (Figure 8) (Data **S3**)  Click here for additional data file
Genes (245): ABCA13 ABCC6 ACSM3 ACVR1C ACVR2B ADAMTS1 ADAMTS17 ADTRP AK5 AKAP12 AKR1C3 ANGPT1 ANPEP AOC2 AOC3 ARMCX4 ATG9B AXIN2 AZU1 B3GALT2 B4GALNT3 BOK BPI C14orf132 CA6 CACNA1I CACNB4 CAMP CCDC152 CCR3 CD248 CDK5R1 CEACAM6 CEACAM8 CELSR3 CFH CHI3L1 CHIT1 CKB CLDN9 CLEC10A CLEC5A CNTNAP3 COL17A1 COL18A1 COL5A3 COL6A1 COLQ CPA3 CPAMD8 CRACDL CRIP2 CRISP3 CTSG CUZD1 CXCL1 CXCL8 CXCR6 CYP4F3 DCBLD2 DCHS1 DDX11 DDX3Y DEFA4 DHRS3 DNAAF11 DOCK3 DPP4 DRC12 DSEL EDAR EID3 ELAPOR1 ELOVL4 ENHO EPHA1 EPHB1 EPHB4 EPHX2 EPPK1 FAM171A1 FAM24B FCER1A FCGBP FEZ1 FGFR1 FHIT FIGNL2 FLT4 FOXP3 FXYD7 FZD3 FZD6 GAL3ST4 GATA2 GLI1 GP5 GPC2 GPX3 GRAMD1C GSTM3 HDC HKDC1 HOOK1 HP HPCAL4 HRH4 IL2RA IL7R ISL2 ITGA6 KIAA0319 KIF5C KIT KLRB1 KLRC1 KRT23 KRT72 KY LCN2 LDLRAP1 LGALS9B LGALS9C LILRA4 LRRN3 LTBP3 LTF LTK MAP7 MDGA1 MFAP3L MID2 MME MMP8 MPO MPZL2 MPZL3 MS4A2 MS4A3 MTUS1 MXRA8 MYBPH MYOM1 NAP1L2 NAP1L3 NBL1 NECAB2 NEFL NELL2 NET1 NEURL1 NHS NLGN2 NOG NOS3 NR4A1 NRG1 OLFM4 ORM1 ORM2 OTX1 PADI4 PDE3B PDE9A PDGFB PF4 PI16 PLA2G7 PLEKHG4 PLEKHG5 PLXDC1 POFUT3 PPBP PPFIA4 PPP1R12B PRKCA PRXL2A PSD PTGDR2 PTGR2 PTPN13 PTPRS RASGRF2 RAVER2 RCN3 RETREG1 RHPN1 RNF157 ROBO3 RORC RPGRIP1 S100B S100P SAMD12 SARDH SCML1 SCNN1D SH3BGRL2 SIRAL2 SLC12A1 SLC22A1 SLC22A17 SLC4A10 SOX8 SPEG SPON1 SPTSSB SSTR3 ST6GALNAC1 ST6GALNAC2 SULF2 SUSD4 SV2A SYT2 TCEA3 TCN1 THBD THBS1 THBS4 TIGD3 TKTL1 TMEM204 TMEM45B TMIGD2 TMTC1 TNFRSF25 TNK1 TP53INP2 TPM2 TRABD2A TRIM2 TRPC1 TSGA10 TSHZ2 TSPAN16 TUB UTS2 WLS WNT7A ZNF132 ZNF257 ZNF300 ZNF595 ZNF662 ZSWIM5

Column: MGG3-8-e1133-s003.xlsx-Annotated_genes-DRG; MGG3-8-e1133-s002.xlsx-Downregulated_Bloom_x_Control-Gene
Caption: 10 related to molecular functions, and 53 related to cellular components (Figure 8) (Data **S3**)  Click here for additional data file
Genes (252): ABCA13 ABCC6 ACSM3 ACVR1C ACVR2B ADAMTS1 ADAMTS17 ADTRP AK5 AKAP12 AKR1C3 ANGPT1 ANPEP AOC2 AOC3 ARMCX4 ATG9B AXIN2 AZU1 B3GALT2 B4GALNT3 BOK BPI C14orf132 CA6 CACNA1I CACNB4 CAMP CAMSAP2 CCDC152 CCDC163 CCR3 CD248 CDK5R1 CEACAM6 CEACAM8 CELSR3 CFAP70 CFH CHI3L1 CHIT1 CKB CLDN9 CLEC10A CLEC5A CNTNAP3 COL17A1 COL18A1 COL5A3 COL6A1 COLQ CPA3 CPAMD8 CRACDL CRIP2 CRISP3 CTSG CUZD1 CXCL1 CXCL8 CXCR6 CYP4F3 DCANP1 DCBLD2 DCHS1 DDX11 DDX3Y DEFA4 DHRS3 DNAAF11 DOCK3 DPP4 DRC12 DSEL EDAR EID3 ELAPOR1 ELOVL4 ENHO EPHA1 EPHB1 EPHB4 EPHX2 EPPK1 FAM171A1 FAM24B FCER1A FCGBP FEZ1 FGFR1 FHIT FIGNL2 FLT4 FOXP3 FXYD7 FZD3 FZD6 GAL3ST4 GATA2 GLI1 GP5 GPC2 GPX3 GRAMD1C GSTM3 HDC HKDC1 HOOK1 HP HPCAL4 HRH4 IL2RA IL7R ISL2 ITGA6 KAZN KIAA0319 KIF5C KIT KLRB1 KLRC1 KRT23 KRT72 KY LCN2 LDLRAP1 LGALS9B LGALS9C LILRA4 LRRN3 LTBP3 LTF LTK MAP7 MDGA1 MFAP3L MID2 MME MMP8 MPO MPZL2 MPZL3 MS4A2 MS4A3 MTUS1 MXRA8 MYBPH MYOM1 NAP1L2 NAP1L3 NBL1 NCR3LG1 NECAB2 NEFL NELL2 NET1 NEURL1 NHS NLGN2 NOG NOS3 NR4A1 NRG1 OLFM4 ORM1 ORM2 OTX1 PADI4 PDE3B PDE9A PDGFB PF4 PI16 PLA2G7 PLEKHG4 PLEKHG5 PLXDC1 POFUT3 PPBP PPFIA4 PPP1R12B PRKCA PRXL2A PSD PTGDR2 PTGR2 PTPN13 PTPRS RASGRF2 RAVER2 RCN3 RETREG1 RHPN1 RNF157 ROBO3 RORC RPGRIP1 S100B S100P SAMD12 SARDH SCML1 SCNN1D SH3BGRL2 SIRAL2 SLC12A1 SLC22A1 SLC22A17 SLC4A10 SOX8 SPEG SPON1 SPTSSB SSTR3 ST6GALNAC1 ST6GALNAC2 SULF2 SUSD4 SV2A SYT2 TCEA3 TCN1 THBD THBS1 THBS4 TIGD3 TKTL1 TMEM204 TMEM45B TMIGD2 TMTC1 TNFRSF25 TNK1 TP53INP2 TPM2 TRABD2A TRIM2 TRPC1 TSGA10 TSHZ2 TSPAN16 TUB UTS2 WHRN WLS WNT7A ZNF132 ZNF257 ZNF300 ZNF595 ZNF662 ZSWIM5

Column: MGG3-8-e1133-s003.xlsx-Annotated_genes-URG_annotated; MGG3-8-e1133-s003.xlsx-GO_URG_genes-Gene_Ontology_Analysis_for_Upregulated_differentially_expressed_genes
Caption: 10 related to molecular functions, and 53 related to cellular components (Figure 8) (Data **S3**)  Click here for additional data file
Genes (195): ABCB4 ADORA3 AFF3 AHI1 AHSP AJM1 ALAS2 ANK1 ANKRD22 ANKRD9 ARHGEF12 ASB2 ASCL2 B3GAT1 BATF2 BCL2L1 BCL7A BEND4 BLVRB BPGM C1QA CA1 CACNA1E CALHM6 CASP5 CD177 CD22 CD274 CD72 CD79A CDKN1A CDKN2B CERCAM CORO2B CPNE5 CR2 DCAF12 DENND5B DERL3 DHCR24 DMTN DOCK4 DUSP8 E2F2 EBF1 ECHDC3 EPB42 EPSTI1 FAM111B FAXDC2 FBXO7 FCER2 FCGR1A FCRL6 FDXR FECH FGFBP2 FKBP1B FOLR2 GATA1 GBP5 GLRX5 GMPR GNAO1 GPR153 GRB10 GSTM1 GSTM4 GTSF1 GZMH HBB HBD HBE1 HBG1 HBG2 HBM HBQ1 HBZ HEMGN HIVEP3 HLA-DQB1 HLA-DRB5 HS3ST1 ICOSLG IFIT1B IFITM3 IFNLR1 IGF2BP2 IL9R IRF4 JAKMIP1 JUP KCNG1 KIAA1671 KIF19 KLC3 KLF1 KLF10 KLHL14 KLRC2 KLRC3 KREMEN1 KRT1 LAMC1 LAP3 LCN10 LGALS12 LHFPL2 MARCHF3 ME3 MFSD2B MGAT3 MIMS2 MSC MSR1 MXI1 MXRA7 MYBL2 MYL4 MYO1D NFIX NFXL1 NIBAN3 NUGGC OASL OR2W3 OSBP2 P2RX5 PARM1 PAX5 PDGFD PDGFRB PDLIM1 PLEK2 PLEKHG1 PLVAP POU2AF1 PRICKLE1 PRSS23 PTPRK RBM38 RGS9 RIPOR3 RNASE2 RSAD2 RUNDC3A SAPCD2 SCD5 SCN3A SDC3 SELENBP1 SERPING1 SETBP1 SHISA4 SIAH2 SIGLEC16 SLC14A1 SLC1A5 SLC25A39 SLC2A1 SLC38A11 SLC4A1 SLC6A8 SMIM24 SMOX SMTNL1 SNCA SNX29 SOCS1 STAP1 STRADB TAL1 TCL1A TCN2 TENT5C TESC TGM2 TMCC2 TMEM63C TMOD1 TNFAIP6 TNFRSF13C TNFRSF17 TNS1 TPGS2 TRIM58 TXNDC5 UBB VNN1 VPREB3 VWCE XK YBX3 ZNF608 ZNF683

Column: MGG3-8-e1133-s003.xlsx-Annotated_genes-URG; MGG3-8-e1133-s002.xlsx-Upregulated_Bloom_x_Control-Gene
Caption: 10 related to molecular functions, and 53 related to cellular components (Figure 8) (Data **S3**)  Click here for additional data file
Genes (199): ABCB4 ADGRG1 ADORA3 AFF3 AHI1 AHSP AJM1 ALAS2 ANK1 ANKRD22 ANKRD9 ARHGEF12 ASB2 ASCL2 B3GAT1 BATF2 BCL2L1 BCL7A BEND4 BLVRB BPGM C1QA CA1 CACNA1E CALHM6 CASP5 CD177 CD22 CD274 CD72 CD79A CDKN1A CDKN2B CERCAM CORO2B CPNE5 CR2 DCAF12 DENND5B DERL3 DHCR24 DMTN DOCK4 DUSP8 E2F2 EBF1 ECHDC3 EPB42 EPSTI1 FAM111B FAXDC2 FBXO7 FCER2 FCGR1A FCRL6 FDXR FECH FGFBP2 FKBP1B FOLR2 GATA1 GBP5 GLRX5 GMPR GNAO1 GPR153 GRB10 GSTM1 GSTM4 GTSF1 GZMH HBA1 HBA2 HBB HBD HBE1 HBG1 HBG2 HBM HBQ1 HBZ HEMGN HIVEP3 HLA-DQB1 HLA-DRB5 HS3ST1 ICOSLG IFIT1B IFITM3 IFNLR1 IGF2BP2 IL9R IRF4 JAKMIP1 JUP KCNG1 KIAA1671 KIF19 KLC3 KLF1 KLF10 KLHL14 KLRC2 KLRC3 KREMEN1 KRT1 LAMC1 LAP3 LARGE1 LCN10 LGALS12 LHFPL2 MARCHF3 ME3 MFSD2B MGAT3 MIMS2 MSC MSR1 MXI1 MXRA7 MYBL2 MYL4 MYO1D NFIX NFXL1 NIBAN3 NUGGC OASL OR2W3 OSBP2 P2RX5 PARM1 PAX5 PDGFD PDGFRB PDLIM1 PLEK2 PLEKHG1 PLVAP POU2AF1 PRICKLE1 PRSS23 PTPRK RBM38 RGS9 RIPOR3 RNASE2 RSAD2 RUNDC3A SAPCD2 SCD5 SCN3A SDC3 SELENBP1 SERPING1 SETBP1 SHISA4 SIAH2 SIGLEC16 SLC14A1 SLC1A5 SLC25A39 SLC2A1 SLC38A11 SLC4A1 SLC6A8 SMIM24 SMOX SMTNL1 SNCA SNX29 SOCS1 STAP1 STRADB TAL1 TCL1A TCN2 TENT5C TESC TGM2 TMCC2 TMEM63C TMOD1 TNFAIP6 TNFRSF13C TNFRSF17 TNS1 TPGS2 TRIM58 TXNDC5 UBB VNN1 VPREB3 VWCE XK YBX3 ZNF608 ZNF683
